Gene lists read by software from the paper's tables and supplementary files (Rummagene). Names were converted to human gene symbols, whatever the organism studied; row order is not kept.

Genes (5): IL10, IL7, IL6, EGF, IL4
Column: main.nxml--Unnamed_0
Caption: women with tubal EP, IUP, and no pregnancy were 86.11%, 60.00%, and 55.40%, respectively (**Table 2**)  Patient cytokine, IFNγ, TNFα and EGF levelsIL-1βIL-4IL-6IL-7IL-8IL-10IFNγTNFαEGF

Paper: PMC4706561
